Paper: PMC9458904
Gene lists read by software from the paper's tables and supplementary files (Rummagene). Names were converted to human gene symbols, whatever the organism studied; row order is not kept.

Column: fcvm-09-952949.nxml--Unnamed_3
Caption: N4-acetylcytidine (ac4C), and 2'-O-methylation (Nm), with m6A being the most abundant modification in mRNA (**Table 1**)  The roles of RNA modifications in CVDsMETLL3METTL14FTOMETTL1NSUN2NAT10
Genes (5): METTL14, NAT10, FTO, NSUN2, METTL1
